Paper: PMC12830896 (part 6 of 6)
Gene lists read by software from the paper's tables and supplementary files (Rummagene). Names were converted to human gene symbols, whatever the organism studied; row order is not kept.

Column: 41467_2025_67635_MOESM8_ESM.xlsx-Figure6E_left-Unnamed_0
Genes (2106): APOE VPS29 PHF11 ATP6V1G1 CHCHD5 AK2 ANAPC13 C12orf57 SNTA1 PRODH2 BASP1 MCUB CHMP3 PDLIM1 LYRM1 CLN6 CD2BP2 GSS NME3 KIN ALG5 TMEM115 CNIH2 VIPAS39 KMT5C PCYT2 TUBB2B TRIM61 SKI CD47 MICOS13 TMEM256 H2BC21 FFAR4 CDK2AP2 BOLA2 SPCS2 YME1L1 KAZN MGAT3 FKBP1A NDUFAF7 SNX19 ATP5MK NME2 BSDC1 NDUFA12 AQP3 CCDC125 ZNF22 BCAS2 SH3D19 SLC39A6 FIS1 SUMO2 ZCRB1 NDUFB8 KIF12 RPS25 MCRIP2 GNAT3 HEPACAM2 UCHL1 MTM1 PARP9 PRKCB ZNF444 ZNF770 COPS8 KDELR2 ARRDC4 MZT2B BAG6 DUSP3 CNEP1R1 C8orf76 PSMA2 SAT2 ERO1B TLCD1 WDR1 NDUFB5 EIF4E BCAR1 NDUFV3 TCP1 AP4E1 EIF2B5 CNOT9 COMMD4 POLR2L MESP1 C17orf75 CASP6 MOCS2 GIPC1 SMDT1 GAS2L3 SLK SLC4A2 AMN1 S100A13 MRPL57 TMEM214 BRK1 VAMP2 NELL1 HDGF SRP72 PFDN5 PEX39 OARD1 LEKR1 UBXN1 ACAD11 RPL27 SUMO1 MRPL27 C1D TMEM151A DUSP23 CCNB1IP1 PLS3 BEX4 CDK4 AGPAT1 S100A10 VPS37A LAGE3 ARSG LIPG ACAT1 TMEM147 FGF12 LARGE1 ZCCHC9 PABPC4 MRPL36 TES SRM ZKSCAN1 P4HB NDUFS5 MTFMT NUP37 REEP3 PPP4C NBDY BAZ2A SNRPC ABHD15 TCEA3 FBL IRF6 ZMYM3 GGCX PPP1R16A KTI12 FBXO8 DDX24 COXFA4 INO80E SCG5 DOCK9 SLC25A51 PFN2 CARD8 SNX12 CRIP2 EVL CBX5 PNKP ENTPD5 VMA12 PLCE1 TMEM125 PPP2CA ZFP36L2 GRSF1 ATIC MYL5 SGTB SMIM10L1 ARFGAP2 IDH3G GNAZ RPL10 DCPS MSMO1 CCZ1B SMYD2 BAX MRPS16 JRKL FSTL5 A1BG TMEM176B YIPF3 CYTH2 BCKDHA CLCN5 EML2 EI24 EPB41L4A RALGAPA1 MRPL16 MALSU1 COMTD1 DNMT1 ITM2B MLF2 CDC34 ARMCX3 JUNB PTPDC1 WBP2 MRPS26 YJU2B SLC12A6 NFE2L2 SEPHS2 TMEM183A PRAF2 POLR2G ERBB4 TRIM66 CKMT1A MAPRE1 PEMT NPTX2 LSM6 EVA1B TMEM54 CALY EXOSC4 RASSF1 TAGLN2 MACC1 ABCA10 SLC33A2 JTB TMEM97 DAXX CCDC124 MTERF2 GLRX2 SDR39U1 TMEM59 MTMR6 SLC26A6 PBX1 EXOC3 SLC9A9 EXOC8 SUPV3L1 EIF3I GNAQ PPFIA3 BET1L NDUFB10 GADD45GIP1 TMEM179B TRIM23 CFAP68 STRN AKR1B1 POLR2K PPIF LNX1 RGS16 UBTD1 NAA10 VOPP1 PMVK SMIM1 ECHDC2 THAP4 RAF1 PPA1 EML1 MIS18A ASTE1 DNTTIP1 CHMP1B STMP1 CPE LYSET MED7 FAAP20 GLTPD2 TP53I13 MFSD6L QPRT KDELR1 NEGR1 PARK7 TMEM223 ABCD4 KIFBP GTF2H5 ARL6IP4 HSPA8 DDX20 APH1A CAPNS1 GAPDH SLC10A3 EIF1AD MT-ND3 RPS9 SF3B6 UQCRB GNG10 ARF5 BMAL1 RNF145 HINT1 JUN GSTZ1 CAPN13 OCIAD2 ASB1 PHF5A HPN COA4 RPL36AL FGFR4 SERTAD1 ASCL2 TMED10 ZMAT4 NPM3 GHR RETREG1 SCPEP1 SEMA3C OAZ2 SLC66A2 PAXX GRPEL1 SDHAF3 GTF2A2 SNX18 CERS1 PDCD2 FAU ZNF594 PRKAR1A SAMD9 LDLRAP1 ARL3 TRIAP1 KRT8 XKR6 RPS6 LRR1 HM13 TBCA FBXL14 P3H1 MAGOHB CHMP2A ERG28 GRWD1 FIGN CLPTM1 GRTP1 MAN1A1 AHCY TENT5C SNTG1 ADCK2 CMTM8 ELK4 NIFK TPGS1 SDF2L1 CHCHD6 CHRNB4 SOCS5 MCFD2 LTA4H APP SIRT3 TSTD2 OGDHL SWI5 VTN UQCRH PPIL3 DELE1 BRAP MAML3 RPAIN PSENEN CHTOP VMA21 RPL37 METTL14 ZNF207 RARS1 NDUFAF3 CMTR2 PPP1CC IFTAP RPL30 FAM120AOS FDPS TUSC2 TDG KCNN3 BBLN MRPL14 FAHD1 SRPRB ADNP2 ICA1L MRPS14 GOLGA2 SLC29A2 LPIN2 ADSS2 SPRY4 MTX2 RPS7 PPIB KLHDC8B ADA2 RBM15B NAT14 WDR83 COIL CSNK2B AGPAT2 AMBRA1 SLBP CHLSN ARPC3 PCTP SLC12A2 C1orf35 CMTM6 ABHD14B TXNL4A WDR83OS GOLT1A SAYSD1 JUND SLC17A5 BCAP31 PES1 ELAC2 MAPK8IP2 CTSD METTL23 SEMA4G PRADC1 RGS7 ARL2BP CPT1A RUVBL1 PAAF1 LSM2 MRPL47 PDPK1 TIMM13 RPS17 RBP1 ZNF32 TYW2 RBM3 PIP5K1B CDC42EP3 MYDGF NENF H2AC6 CLDND1 PSME1 CSTB FTCD TBC1D31 UBE2T ACAA2 PALLD CAPN2 PLCXD2 CEBPG ABRACL BTBD17 PURA PDE3B AZI2 TXNDC17 CTNNA2 OPCML MIOS KLHL20 TMEM220 ATPSCKMT OXA1L LSM3 MMP24 KDM1B PUM3 RDH10 TCEAL8 ACY1 SDHD PLK2 NDUFS6 LMF2 EIF3K CHURC1 NIPSNAP3A EFL1 NDUFA13 RPS27L TMEM248 RCL1 BTF3 SPEGNB TMEM238 PPP1R11 FZR1 CISD1 RPS15 NUP42 CD99 COX8A HSBP1 ARHGAP44 GAD2 ABHD16A MRPL11 ACTB TMEM222 SMPD1 UBE2G2 PIGS PRDX4 SMC1A NDUFB9 ABCF2 DGKZ MAGT1 CTDNEP1 EDA2R UQCC2 RAB1B SUGCT PHF1 C6orf136 CSRNP2 TSR3 PPP1R10 GUF1 UBE3B NFKBIB ISL1 MAL2 CD81 RPL9 KCNK17 THOC7 CRYBA2 PA2G4 FAM89B HYAL2 TMEM45A ADAMTS5 USP19 ISX PRKAB1 RPL8 NDUFB6 ACSL1 IGDCC3 SERPINF2 TMEM42 FKBP9 TLE4 GCAT ALDH1A1 COMMD6 SRGAP2 SPCS1 TMEM160 C11orf24 ITGB1BP1 ZNF414 LMAN1 SMIM30 RPL18A ELAPOR1 UROS HINT2 TOMM5 RAP2B TMEM65 PDCD2L ACOX1 XTBD1 S100A11 POC5 ATOX1 NSUN5 DENND4A RING1 PSMA6 RAB25 NDUFB7 CLPTM1L COG8 ATP5F1B TBC1D4 RABAC1 IFRD2 ALDH9A1 COPG1 TRPC4 PJA2 SAR1B TMEM219 RPUSD4 SPRING1 H2BC15 EDF1 RPL7 FKBP8 TRIB1 MPC2 H1-10 COX7C HAP1 TRIM8 NKAP DHCR7 RIOX2 PEX16 LMO4 LRRTM4 METRN RIMBP2 COMMD2 ARMCX2 NDUFAF8 ATMIN USB1 MTNAP1 GK5 TCEAL4 MGAT1 MTCH1 ZNF706 CCDC28B INS MISP DDT STK33 MGST1 RPL26L1 GLIS3 LTO1 MRPL28 PSMD3 MRPL51 CYB561 CBR1 LAMTOR1 RFPL2 FAM131C CISD2 RRM2B GMCL1 GUK1 SELENOM PEX5 TADA3 PGM3 ARPP19 CDIPT CLU NDUFA6 TMEM74B MRPL46 BCKDK UNG GEMIN7 AFDN PPDPF DOCK5 COG2 SERTAD2 NGRN TMEM63C SLC40A1 FXYD2 EFCAB13 C1QTNF6 ATG4D TMEM106B PFKFB2 PCBP1 ANXA4 NELFCD MUTYH SHARPIN SH3BGRL3 VLDLR SLC35F6 FAM13C CDH10 CUL7 SURF1 RHOT2 HPS3 CPSF7 SLC43A1 CACUL1 PLPPR4 CKMT1B SOWAHA RACK1 MLLT11 CKB ZNF789 PLEKHA5 SRSF9 CNIH1 SLC25A5 IARS1 DEXI IGSF3 CDH18 RPS19 DPY30 PKN1 NCS1 FDX2 GRN SPNS1 TMEM242 ARPC5L MSRB1 SLC35C1 SMIM13 GGH PLPPR2 DNAH12 UBE2F APEX1 OSGEP RPS27 UBFD1 ZDHHC12 TEX30 RAB27A NDUFB2 COPB1 ANKRD9 ATP6V0B RPS2 DMKN RPL19 PSD FLYWCH2 PRELID2 MVB12A SSB ZDHHC18 ZBTB21 PRDX1 GPRIN3 SLC12A9 KIFAP3 LRCH4 TMEM50A TMSB10 GLO1 TRPC7 ZNF790 PCSK1N TRMT9B SPINT1 TOMM20 TMEM132A MORC4 TSPAN4 CHST9 EYS LIPA SLC25A25 MTPAP GPX2 LLPH GMPPA SMARCD2 EIF3J ESD CALD1 CCT2 LMO1 RPSA RETREG3 COX14 DRAP1 U2AF2 SWT1 SIVA1 PYROXD1 SYMPK APOC3 TRIR RANBP9 TMEM127 UBE2N ATOSB YY1 ASPH PTP4A2 OSTC CYP3A5 TRMT112 SACK1F FTH1 SMG9 ENTPD8 CNTNAP3B PCYOX1 TRAPPC1 MYL9 RAB5C HAGHL PRMT1 LMO2 VEGFB RPL21 SPATS2L FAM174B ZNF581 RRAGB RTL6 ATP5ME RPS18 IMP3 GDAP2 HMGCS1 TNRC6B NTAQ1 CIAO1 LIN7B ZNF787 RNPEP PRUNE2 SS18L1 STX18 MAPK11 CD320 TSEN34 DYRK1B YBX3 SLC22A17 DNAJC4 GRM4 SLC39A7 SORD TIMP1 METTL25B DCAF11 DDX18 DTX3L C19orf53 ZNF593 DBP ASRGL1 SEC61A1 THNSL2 TUBB SDK1 KCTD7 TLE5 NR2F6 APRT HEXA NUTF2 TMEM14C EMC10 BTBD8 AP1S2 CNN3 PANK1 NHP2 ATG2A PIGQ MRPL15 RPL34 STAT1 OSER1 RDH11 RANBP1 TANGO2 ELOB TMEM190 ZNF260 RPS12 SLC68A1 EGR4 BBIP1 PSMD13 TSPAN13 CIAO2B DCAF1 COX6B1 IGFBPL1 MPC1 TGFBR3L MYO9A LRSAM1 PROC RPS21 CYB5R1 OTUD6B RTL8A RAP2C ID2 COA3 PBLD NOXO1 RGS14 TIMM50 DUSP6 RPL24 PGP NHERF2 SRSF1 OST4 CNPY4 TALDO1 DHRS13 KCNAB2 EIF5A STK17A QPCT TFAM MAPK8IP1 MAZ OGFOD3 SAMD4A RPS24 RPL14 THEM6 CTDSP2 FNDC5 LETM1 MIF MT-CO1 ATG101 DGUOK RCC1L KRTCAP2 ZNF672 MED16 TM9SF1 RPS27A RPS4Y1 BLVRB SIRT2 COPZ1 NTHL1 EXOC5 GSTCD CHMP4A PSTPIP1 AIG1 ZNF569 TOMM7 MIEF1 TMEM208 AK3 STX1A YBEY SLC35A3 BTG2 NPHS1 BCAM ZFAND2A UBTD2 SIRT5 CTSZ RPL7A RND2 NUDT14 BNIP3 ADM SHISAL2B ACADSB MRPL13 NDUFA10 CBARP ISG20L2 DHCR24 H2AC8 CLDN7 HSPE1 SURF2 PCDH7 TAF9B SERTAD3 DHRS2 LRP10 POLL TUFM AP3D1 BIN3 RAB3C THOC6 USP18 PLIN3 GASK1B MFN2 ROGDI QDPR POLR2J UPF3A MAF CACFD1 MAGIX MFSD12 IFI30 MRPS12 PGAP6 CYC1 PHETA1 RPL3 SLC35E2B FNDC3B ATL3 GDI1 C8orf82 CFAP65 MYBBP1A ERCC5 MGME1 ZNF615 HIGD1A H2AC25 BACC1 TECR IRF2BP2 ACTG1 MAMLD1 NOP10 TBC1D17 WDR18 ZNF688 RPL28 CNTNAP5 RAMP2 MDP1 LTAP1 ARFIP2 ARLN PPM1M ANXA7 PTBP1 RPS10 MBTPS2 ABHD14A GET1 MRPL35 RPL5 SLC71A2 THAP2 WASHC1 DCUN1D5 SUZ12 GNAI2 MT1G CTNNBIP1 KAT5 ADRM1 IFIH1 THAP6 TCEAL9 THAP8 PAFAH1B3 IARS2 HNRNPM MSANTD3 ABCC6 CLTA SERF2 AP2M1 FAM177A1 BMERB1 PLXNA2 GALNT13 TESC ADD1 PLEKHB2 HDHD3 TMEM60 GSTO1 EEF1A1 DMAC1 PELO MRGBP ZDHHC4 ACAD9 PSMB5 TSN C1QL1 TAF12 LYRM2 ZFPL1 SLC2A4RG PSMC2 H2BC11 CHPF DDR1 CTSL FBXO2 TAF10 NME4 FCGRT PIGP BSG CXXC1 RPL36 AK1 GPBAR1 DPEP1 PTPN18 RHOB NDUFB3 LACC1 RAD23A MPHOSPH6 FXYD6 POLR2C EEF1D PLP2 DACH2 TMEM11 TUBA4A GOSR2 SLC25A38 CERS2 ABCB6 MRPL4 RNASEK B3GALT6 ITGAV MYL6 SEZ6 MCRIP1 CACNA1E EGR1 H2AZ1 ELAVL4 LRP11 MARCKS SCAND1 SLC30A1 FOXRED1 XRN2 CLDN4 ITPA DYNC1I1 C1orf122 NPRL3 MED8 MRPL10 FNDC4 BUD31 SMIM26 PFDN2 DNAAF2 EBPL PDHB ZFP91 COX4I1 PCBD1 ERLN FARSA BLOC1S1 EFR3A MIB2 TMED2 SC5D ADPRS RPL4 DPY19L3 UNC45A HAUS2 GAL3ST1 C15orf40 CAB39L SNF8 PPARA PGLS ZNF704 NEK9 UFL1 RPL27A RAN BOLA3 ABRAXAS2 KCNK16 UAP1L1 DYNLL1 COX16 KCNK13 CMPK1 ABT1 PLEKHF2 NAXE TMCO1 TOMM22 LARGE2 PIGM CD59 DVL3 STMN3 PPP2R1A SSR4 UQCC3 PPIA ERN1 DLAT HADHB VCF2 TENT2 KISS1R VRK1 AAMP PKM STOML2 TCEAL2 RTL5 CDK5R1 EIF2B2 CDK2AP1 TMED3 HARS1 CIAO2A DPP7 DNAI1 ERC1 SPG11 TMEM9 MRPS7 GHITM LY6E SLC9A6 COG4 MAPKAPK2 FKBP2 HRAS VPS35L MARVELD2 FADS1 WIPI1 ZFTA CEBPB RNF126 FAM227B LSM7 CALM2 LENG8 RDX SYNE1 SERTM2 SOX4 THAP5 RPS19BP1 GAA PSMD11 CDC26 CDH13 RPL11 LARP6 RAB4A RNF182 PSMB2 NFE2L1 ARHGEF9 NAA38 PLXNB2 PRR7 SYK ADARB2 OTULINL MPPE1 TBCC GMFB RPL22 URM1 RMP24 ANTKMT FAM174A ATP6V1F RETREG2 ZC3H6 SNAPIN MAPKAPK3 MAP1A DYNLT2B AOPEP CDK5R2 RPS5 ADAMTSL1 STARD10 INTS6 DAB1 POLR3D PSMC5 BRI3BP TAF7 CREBL2 NLN COL27A1 GSTP1 HMGN3 CORO1B MPST IPMK SLC38A12 H1-0 AUP1 FASN G3BP1 ASNSD1 POLR3K PACS2 SARAF SYF2 DAPK2 RTRAF FTL SLC16A11 AGT FDFT1 PRPF19 MRPL41 RPL41 INSIG1 TMEM230 EDC4 DLK1 CDK10 TRIM28 TEX264 JAGN1 IDH1 RPS15A RPL23 CHMP1A ZNF627 UEVLD RPS13 REXO2 EFCAB6 SEC61B TRAPPC5 HINT3 RRP1B HACD2 CRB3 DTX3 GPR108 TSPO PLPP5 PRNP NDN ZNF703 NSMCE3 TST MANSC1 KIRREL2 HS1BP3 RGP1 TTC38 DAG1 RNF167 RAI2 ASXL1 NAGLU DNAJC16 SNAP91 TMEM203 SAMM50 CFL1 KLHL24 GPR137 ADCY2 SPRYD7 NDUFS7 SCML1 RALBP1 DUSP26 CDKN1C ARPC5 RPS4X ZNF764 POLR2M OLFM1 DCUN1D3 HNRNPK HAX1 MRPL52 RAB11FIP1 WIZ FGF11 ELOF1 RAC3 FADD PRDX5 IFI6 ARL2 TMBIM6 RHOG RXRB ZNF749 APEH ALYREF DUSP1 TPT1 GNG5 CREB3L2 OLFM2 MAD2L2 GAMT RPL12 RPL26 TRAPPC3 IDNK F10 SYTL1 SRP14 CHCHD7 RPL13A ANKZF1 PIP4P1 MRPS24 DNASE2 PLEKHA3 CTXN1 MED6 DDX54 ZNF747 SENP3 EEF1G CDKN1A FKBP1B MXD1 NUDT3 BABAM1 RPL10A XBP1 OGFOD2 OGFRL1 ERCC1 SEH1L AMBP PTPRJ SIDT2 AP1AR HCFC1R1 NDUFS3 RFXAP HEXB GPD1L NICOL1 UFD1 MYL12A NPC2 CCDC150 ZNF585B WDR45B UBIAD1 B3GALNT1 H3-3B NDUFB11 DLST COX6A1 IER3IP1 ZNF66 CLEC11A SF3A3 COMMD8 PYCR1 ABCF3 YIPF5 SS18 MRPL54 SLC17A6 THRAP3 ENO2 LEPR PFN1 FLNA TRMU CCNJL C4orf33 RPS8 PLCB4 STX4 PPP1CA ERP29 TPP1 STEAP2 PPT1 ABCA1 ZNF358 GNB1 CERKL PTPMT1 SERP2 HSPB1 TMCC3 CMC4 MAP1S EIF3E DYNLRB1 CSNK1E CYREN GTF3A DNPEP OSTM1 CBX6 TBX3 LAMTOR5 HTATIP2 FKBP10 MMP24OS SLX9 DYRK4 EIF4EBP2 SMIM12 UCHL3 UQCR11 ORAI3 SLC25A23 DCAF15 SNX3 TMED7 PABPC1 GPX4 ATRAID MT-CO2 INPP1 TSPAN17 TRIM37 ACVR1B RXRA SSBP1 NEU1 CST3 CD36 C18orf32 RPS3 RP9 PAX4 CDK6 C15orf61 NPC1L1 ANP32A ATG2B GPX3 GOT1 AP5B1 PROX1 ZNF771 DDIT3 TUBA1A MON1B TARS1 PDE3A RAB39B DHRS4L2 USP7 ZDHHC13 FTSJ1 GLUL INSM1 NIPAL1 RPL29 PLGRKT DSG2 DAAM1 UFSP2 TUNAR LSM5 ANKRA2 SLC45A2 CCNY LSAMP RPS28 CD74 PHB2 NECAB3 AMACR SYT4 ABCG1 NT5DC2 CEBPZOS RAB31 RPL22L1 DCTN2 SMYD3 RPS14 HADH CCDC12 ARPC1A IFI27L1 PERP LSM14B PCP4 RPL37A BCL9L NPTXR DNAJA3 SERP1 AKR7A2 TMED1 B4GALT7 RBBP7 EIF1B TAF5 TCEAL5 SLC25A39 NAF1 SCD RPUSD1 TMEM70 CRYZL1 CEBPA ACVR1C CNPY2 CNOT11 DPH5 TMEM258 HSF1 FBXW5 DHX40 CXCR4 DHRS4 RPL15 CAMK2N1 TGOLN2 HS3ST3B1 TMX4 CYP4V2 NOP53 MTHFR C1orf174 MT-ND4 DAZAP2 ASIC1 TMPRSS6 RBFA MTG1 SCNM1 DKK3 KCNH6 PTDSS2 H2AJ DAP KRT18 LBH RPS3A SURF4 TM9SF2 CLCN4 ATP5PF C8A MAB21L4 UBA52 FADS3 SIL1 TNFSF13B HDDC2 DAD1 LCA5 SLC25A6 HS6ST3 RHNO1 UBQLN1 PRR13 PXDC1 MBIP GCA CHID1 MT-CO3 KCNB1 VPS72 ZDHHC6 RTL8C ZC3H8 ZHX1 FAM199X STMN2 RAD17 UQCR10 MPV17L2 SPRYD3 CHCHD10 MRPL17 NPDC1 RPL36A CRYL1 NUDT16L1 NACA LRWD1 IFIT5 CCDC171 SLC38A7 UROD STARD3 TPRKB CREB3 IFI27L2 TCEA1 POLR2E ENHO TMUB1 ECHS1 EPS8L2 OTUB1 BHLHE40 RPL32 CCNG1 SEPHS1 YIF1A PHYH DAGLB ELK1 ATP5F1E POP7 COPS3 STS ZC3H7B KCTD9 PRCC ABHD6 MFSD6 CHRNA3 TTR BEX1 EEF2 SELENOP SUB1 TAMALIN NSA2 SLC75A1 CRK SH2D3A LAMTOR4 PIP4K2B TOMM6 MX1 TASOR2 CHODL PPP2CB EXOSC6 NOAZFP SMIM29 IFT20 RWDD1 NUDT16 TUBB1 ISG20 BEX5 FAM162A SEL1L CPT2 RIGI UFM1 NEUROD1 ADAM12 SNRPD2 FBXL6 SH2B1 NDUFAB1 ERGIC3 CRAT ZNHIT1 DPM3 PGAM1 ARL8A ISCA2 FOS STX5 ALKBH7 JMJD8 CXXC5 STARD4 PAPSS2 RABGGTB PLEKHJ1 RHBDD3 NAT9 OCIAD1 SSR1 NHERF1 PSMC1 POLR2H GPAA1 NDUFA11 FIBP COMMD7 AQP7 TXNDC5 SH3YL1 SYT7 GADD45G APLP1 SAP30 MCL1 RNF5 GLMP KRT10 ARHGDIA MLEC ILF2 LSM10 PAGR1 ALKBH5 SLC30A8 TMEM205 MSI2 BIRC2 C2orf68 DDA1 TIMM44 SPAG7 ATP5F1D ZDHHC16 GNB2 ELOVL1 LDOC1 LRRC58 IL17RA ALG2 SLC39A1 RPL35A BEX2 NLGN1 CRELD2 NIPSNAP1 ARAF WHR1 ANAPC16 PARD6A SWAP70 RGS6 AMZ1 GBA1 GABARAPL2 ERH MRPS35 SUMF1 CPSF1 BANF1 MAP1LC3B ZNF37A EBF1 MMAB COQ10A OAT FECH MARCKSL1 PBDC1 GKAP1 NDUFS8 ATP6AP1 RPL13 USF2 DEGS1 ANKRD50 PTMA CGN KLF16 RBBP4 EEF1B2 FBXL19 EIF4A2 TSSC4 LRRC42 RPL23A EID2 MEGF8 DNAJC30 ATP5IF1 ZFC3H1 NFKBIL1 GALNT3 ORMDL1 RPP25 RPLP0 SHLD1 DEDD2 ROCK2 SIAH2 RPS29 CIB1 HSD17B14 UBLCP1 NEDD8 NABP2 MRFAP1L1 NR6A1 GATB RAB29 ORMDL2 ARHGEF16 RPAP1 RCN1 RPL18 CAMLG LMBRD2 IER2 TRAPPC2L BSCL2 UBE2L3 GYG1 ARFGAP1 GNAS HMGN1 MAT2A CLTB ZBTB26 SLC25A37 NUDCD2 COPS2 NOC2L HIPK2 MAGEF1 AP3M1 S100A14 PGRMC2 EEF1A2 FZD1 EFEMP2 BORCS7 ZMYND8 THG1L VPS4A SSR2 CRIPT EIF1AX ATP5MG SEC61G ERGIC2 GFUS CDK5 BRI3 ECI1 MMP11 MED9 COX7A2L NAAA SYNJ2BP RPS6KB2 TMA7 CFAP20DC DIPK1B TMEM62 DOLK GALNT2 RAP1GAP DDX19B ZNF205 POFUT1 ANAPC11 RNF114 LAPTM4A MRPS33 ADGRL2 RPIA MEA1 TMEM177 ATP5MC2 CKLF ZFTRAF1 TMED5 RPS16 SMKR1 DDX3Y ACADS BAD VCL PTMS SEC11A VPS28 ZNF12 PHPT1 ATP6V0E1 RNF169 SIGMAR1 GLUD1 REX1BD ZFYVE21 GABARAP BAIAP2L1 MRM1 OXSM DGKI MBD5 DENND10 SERPINA6 CARHSP1 WBP11 EXOSC7 PIK3C2B GCSH POLR1B PNKD UQCRQ EIF3F ZNF766 ROBO1 COX7A2 CROT ATP6V0C KDM2A MTFR1L RRAGD BTG1 VMA22 PSEN2 EIF1 SCAMP4 FLRT3 LMAN2 SNRPD1 SGTA NFAT5 SLC48A1 ASCL1 RPLP1 C5orf24 MZT2A TXNDC9 DSTN PLAAT3 PRR15L TCEAL1 SUCLA2 RPLP2 SMIM15 SRPX HLA-DQB1 RPL17 AP5Z1 STK16 RPS11 DTYMK GPALPP1 ZSCAN18 ISCU SVIP CWC15 EEF2KMT PEF1 GRHPR CDH4 PRKRA CALB2 CD63 CNOT7 PLAGL2 ATP2B1 CHMP5 PSMB4 THEM4 VKORC1 SGCD FLRT2 BCL7C TECPR2 PARVB CDK9 EBP ENY2 SPMIP2 TIMM10 ELMO3 WIPI2 TRIM14 KRAS GPATCH4 VAMP8 FAM241B COX11 SCGN RPL35 MT1X USP39 RPS23 TYMP RAB11B SHMT2 SMIM19 RPL39

Column: 41467_2025_67635_MOESM8_ESM.xlsx-Figure6E_right_Annotation-MyList; 41467_2025_67635_MOESM8_ESM.xlsx-Figure6E_right_Annotation-Gene_Symbol
Genes (944): CISD2 ASB1 CLTA ERBB4 CALD1 KCTD9 CTSL DAAM1 RPS15 FIS1 CCDC150 C8A SLC16A11 PHPT1 PPP2CA ZNF593 SCGN TEX30 DIPK1B ADSS2 CLN6 TMEM238 SC5D ERN1 NPDC1 STOML2 RAF1 RPL35A SEC61B POLR3K PGLS DPY30 RAC3 TMEM62 PDHB LY6E NDUFS6 ARPC3 MICOS13 SERF2 PSENEN CHST9 NHERF2 FKBP8 XRN2 TNRC6B RHOB FAM120AOS EML2 CHID1 LMAN1 RPIA NDUFB7 DHCR24 RIOX2 SEPHS1 DUSP23 BAZ2A RAN RPL28 H2AJ SWI5 ZNF32 JUN TESC SEMA3C CLCN4 H2AC6 RPL13A INS APRT DYNC1I1 SMKR1 NPC2 RAP2B NICOL1 GYG1 RPL27A ARHGDIA RNF167 REXO2 TBCC MAGIX TMEM256 PCDH7 DUSP3 MAZ UQCRB PARD6A GAS2L3 SH2B1 UBE2T S100A10 CHCHD5 RPS11 CARHSP1 FECH SIL1 ATIC NOXO1 RAB25 PPP1R11 COPS8 BANF1 RPL39 HEXB CBX5 UCHL3 ANTKMT RPL3 AMZ1 NSA2 CLDN4 SLC2A4RG CCZ1B CPE ERO1B EIF1AX HADH ACTB ZFYVE21 ELOB BLOC1S1 EEF1D CDK5R2 EIF4E SMIM10L1 ITPA FKBP1B UQCR11 TANGO2 XBP1 KDELR2 SMIM1 CST3 LMF2 ATP5MC2 CHCHD6 MRPS24 FZR1 RPL35 PSEN2 RFXAP CDK5R1 RHBDD3 TOMM22 FIGN RPS2 UQCC2 PSMB4 PRPF19 SYT4 PLXNB2 TIMM13 EIF3E ACOX1 NME4 MRPS26 GABARAP TMEM203 EMC10 KCNK16 CKMT1B ATP6V1G1 NIPSNAP1 RPL23 CHMP1B RTL6 RPS9 ASCL1 EEF2KMT FAHD1 CRIPT BLVRB CSNK1E TPP1 CDK9 PGP CHLSN SOCS5 SNX19 CRYL1 CGN MZT2B NFKBIL1 CRB3 HSBP1 CHMP3 ERGIC3 RPS19BP1 TMEM230 ISL1 FTH1 GPR137 VLDLR MAPKAPK2 FLNA PLXNA2 CALY TMEM223 CTSD TLE5 POLR2M ASPH TSN GTF2A2 ARSG RPS4Y1 NDUFS5 IDH1 EIF4A2 ELMO3 TMEM208 IGSF3 POP7 CNN3 S100A11 NDUFB11 H2BC11 COPS2 TGOLN2 TCEAL4 SAT2 PFDN2 RPS3A ABHD14B METTL25B CD63 IRF2BP2 ZNHIT1 LSM6 MED8 RPL10A VAMP2 MRPL54 PEX16 CDH18 MSANTD3 HDHD3 RDX DBP RPL36AL PPM1M RPS23 LMAN2 EEF1G RARS1 PLAGL2 RPS10 CTNNBIP1 ATOX1 COMMD6 RPL26 RPL24 RPS8 ZBTB26 TIMM50 PPDPF SNX3 TCEAL8 JUND RACK1 SERPINF2 ZNF22 SNX18 FLYWCH2 NIPSNAP3A RPS13 SLC30A8 UBTD2 STX4 APEH PCSK1N PRNP ADCY2 SSR1 AMBP PAFAH1B3 PRR13 SNF8 MT-CO2 RPS27L MT-CO3 ABCF3 TOMM6 CDK4 BBLN EIF3F NAA10 RNF5 EEF1A1 SGCD LYRM1 PLPP5 PSMC5 TAGLN2 NDUFS8 VPS29 SMPD1 ZNF205 ECHS1 UPF3A KRT10 GIPC1 SCD RBBP7 RPL21 NHERF1 TPRKB CBX6 ZDHHC16 RPS24 EDA2R RGS14 EEF1B2 RNASEK TBX3 YIPF3 IFIT5 CREBL2 LYSET PPP1CA COX16 NT5DC2 ADARB2 RPL11 GAPDH PKM PFN1 SIGMAR1 IMP3 COX8A MAGEF1 SMIM30 C1QL1 EIF1B LIPG WBP2 MT1X FGF11 TMEM258 DAG1 FASN NUDT14 PGAM1 RPL8 SLC40A1 RAD17 CDK6 SPCS1 BRAP NDUFB2 CLCN5 PRELID2 COMMD2 CYP3A5 BUD31 TSSC4 ATL3 ADPRS SHISAL2B MYBBP1A CHRNA3 SLC25A51 FAM162A RXRB F10 WIPI2 MGAT3 MEGF8 SIVA1 CRELD2 DAZAP2 COG2 MACC1 CHMP2A CKMT1A ARPP19 DNASE2 DUSP1 LBH ZNF787 ISCA2 ALKBH7 RPL36A VPS28 ACVR1C GRTP1 OARD1 ZNF358 FKBP10 C12orf57 NUTF2 CRIP2 TOMM5 TMCC3 MT-ND3 FAU SCAMP4 ESD PMVK AHCY CRK DNAJA3 PTP4A2 MIF TMEM125 G3BP1 SPRY4 GAA PXDC1 CAPN2 USP19 SF3B6 CLDN7 PARVB TAF7 MRPS16 MGME1 MDP1 LSM5 MMP24OS KRT8 IFTAP MFSD6L FAAP20 NEU1 CIB1 ENY2 MLF2 RPL37 RHOT2 RING1 MZT2A TMEM106B MAP1LC3B GLUL CLTB ATP5ME RXRA HSD17B14 SLC25A39 TRAPPC1 RETREG3 PRDX5 TIMM44 SSR4 CCDC124 ID2 TMED1 JUNB PERP DDIT3 TMEM151A TOMM20 TRIAP1 MCL1 ABHD15 P4HB GBA1 GABARAPL2 ABHD6 MEA1 CLEC11A RPS29 PBLD RPS16 MRPL51 IPMK SMG9 DYNLRB1 VKORC1 HSPB1 ALDH1A1 ASRGL1 CSNK2B CD99 TAMALIN DHX40 SRPX GEMIN7 RPL4 CDK2AP2 OGFRL1 TRPC4 OAZ2 MRPL41 DKK3 TMCO1 GHITM H1-0 AQP3 TST TAF10 ASTE1 CXCR4 RPL18 SRPRB MSRB1 DPP7 GCAT SLC17A6 LLPH GUF1 USP7 NCS1 TMED5 TBC1D17 DACH2 KRTCAP2 DCUN1D5 RPS5 ZBTB21 ELOF1 COMTD1 PSMB5 SLC9A9 ECI1 EFL1 NDUFS3 PROC SMC1A ILF2 RPS25 ARF5 PAXX FZD1 PRKAB1 CSRNP2 TSPAN13 ANXA7 ASIC1 LAMTOR5 SNTG1 PAPSS2 DNPEP RPLP2 AGT RPS7 RPL27 ATP5F1B STARD3 RPS3 KCNH6 SUB1 GTF3A SACK1F TRAPPC2L IFRD2 OTUB1 DDT H2BC21 PCBP1 RAB4A RIGI AP1AR PSME1 PTMA RPS15A EML1 SMIM29 UBFD1 PLP2 RPL13 VPS37A TMED3 NUDT16L1 UBA52 GHR RPL7A RMP24 U2AF2 RAP1GAP ARMCX2 RAB3C RPS27 PAAF1 TPT1 NDUFB5 TTC38 SMDT1 COA3 DDX18 SYF2 BET1L AP1S2 SVIP TOMM7 ISG20 ZNF770 GLTPD2 PSMB2 ACAD9 C1QTNF6 CHMP1A RPS18 FTSJ1 MPST CHRNB4 HMGCS1 CD59 YIF1A MSI2 QDPR SEL1L PRDX1 YIPF5 OCIAD2 HYAL2 BEX2 CD2BP2 ENTPD5 LACC1 MCFD2 ATG101 LDLRAP1 CCNY BOLA2 AGPAT1 RRAGB DNAAF2 ADM SLC30A1 TMEM222 ORAI3 GUK1 OXA1L ERLN COPZ1 MRPL11 MARCKS NFKBIB C6orf136 PTBP1 RPS12 LSAMP MTX2 CYB5R1 CLDND1 VTN ZDHHC4 BTBD17 RPL29 TRIM23 KRT18 DGUOK CLU ZNF615 AQP7 TRIR MAPKAPK3 PSMC1 CAPN13 RNF182 MT-CO1 RPL41 POLR2H CERS2 TES HINT3 MAT2A MSMO1 ATP5F1D TMEM190 RPL36 BASP1 SLC26A6 SSBP1 SLC12A6 SUMO2 JTB DEDD2 FXYD2 SLC39A6 CEBPB AGPAT2 UQCRQ MRPL28 MAPRE1 VPS72 TLCD1 PHF5A MPV17L2 TMEM97 RPL17 BACC1 CDKN1C CXXC5 WIPI1 CALB2 PPP1R10 RPL9 NFE2L1 CKLF SEC11A ATP6V0C MOCS2 PYROXD1 SLC48A1 FIBP STK16 TBCA RPLP0 VIPAS39 RP9 DAGLB FLRT2 EEF2 TXNDC17 RPS19 HIGD1A NAA38 SPMIP2 GRHPR GMFB S100A14 COX7C C1D NME2 PLS3 EIF3I LRRC58 RPS27A TUBA1A HSPA8 RPS14 CFAP68 CHURC1 GMPPA SNRPD1 CDKN1A ZNF260 HS3ST3B1 WIZ THOC6 THRAP3 ZSCAN18 CACFD1 PPT1 YJU2B BTF3 UQCR10 TIMP1 TMEM127 CERS1 PLAAT3 POLR2L RASSF1 TMEM9 RPS17 ZNF704 MYL12A PA2G4 FAM174A EBP CNPY2 EFEMP2 ELOVL1 IGFBPL1 BRI3 TSPAN17 SCAND1 RPS6 ERCC1 COA4 LSM10 QPCT ANAPC11 EBF1 RPL37A RPLP1 PCP4 TTR USP18 MTFR1L FBXO8 BIRC2 ARL8A RPS28 BCAP31 CTSZ PSMD11 LAMTOR1 RPS4X ISCU BTG1 LRR1 C2orf68 RPL15 STMN2 COXFA4 DDX24 INSIG1 SEH1L LEPR STX1A TMEM179B UBQLN1 PLPPR2 RPL10 FOXRED1 AP3D1 NUDT3 ORMDL1 BSG RPL18A BEX1 UNG GNB2 ARAF JRKL ITGB1BP1 DTX3L MISP KIRREL2 SLC25A6 NEDD8 HMGN1 PHB2 ATP6V0B CMTM6 AZI2 SEC61A1 ATP6AP1 MYL5 BRI3BP CAPNS1 ARL6IP4 MRPL36 ATP5MG AMACR ZNF581 FAM241B VAMP8 GFUS COG8 RPL34 FTL TMA7 CPT2 CAMK2N1 CLPTM1L C19orf53 ARPC5L ACAA2 LMO2 FKBP2 PEF1 ALKBH5 TMBIM6 DVL3 PKN1 ATP6V1F PRADC1 NGRN GPX3 TMEM160 TRAPPC5 RPL12 NACA HEPACAM2 HINT1 GNAS PFN2 KDELR1 TCEAL9 ENTPD8 SERP1 RPL32 HSPE1 MPC2 SAR1B RCN1 TRAPPC3 RPP25 SAYSD1 ATP5F1E MPHOSPH6 RUVBL1 DGKZ MTG1 TMEM59 KISS1R SNRPD2 PGRMC2 STMP1 COMMD8 C18orf32 PLEKHJ1 RPL5 FAM89B RPL19 RPSA OGFOD2 FNDC4 VMA21 RGS16 EIF4EBP2 BNIP3 DAD1 NOP10 FAM199X CTNNA2 TMEM183A UCHL1 SELENOM PPP1CC ADA2 STARD10 SPEGNB NDUFAF3 PRR15L PARP9 LTAP1 ACSL1 ARFIP2 PGAP6 TMED7 RPL22 SMIM19 HAX1 PTMS FADS1 AMN1 TMEM220 SIRT5 ALG5 H2AC25 NPC1L1 MBTPS2 MCRIP2 RAB27A NPTX2 PPP2R1A SSR2 HCFC1R1 MAGOHB CNIH1 SURF1 CTDNEP1 TUBB1 EIF3J NHP2 GAMT

Column: 41467_2025_67635_MOESM9_ESM.xlsx-Sheet1-Human_primers
Genes (17): INS NEUROD1 PGAM1 ABCC8 ABCC9 ALDOA ENO2 PKM NKX6-1 ENO1 PDX1 PGK1 KCNJ11 GAPDH GCG MAFB MAFA

Column: 41467_2025_67635_MOESM15_ESM.xlsx-Supplementary_Figure_1B-Supplementary_Figure_1B
Genes (6): NKX2-2 MAFA NKX6-1 MAFB PDX1 NEUROD1
